Paper: PMC9686058
Gene lists read by software from the paper's tables and supplementary files (Rummagene). Names were converted to human gene symbols, whatever the organism studied; row order is not kept.

Column: mmc11.xlsx-Sheet1-Table_S11_The_annotated_biological_pathways_of_the_splicing_factors_of_Type-I_genes_based_on_KEGG_pathway_annotation
Caption: Supplementary data 11
Genes (11): ACIN1, EFTUD2, HNRNPK, HNRNPM, HSPA8, PABPC1, PLRG1, RSRC1, SRRM1, SUGP1, THRAP3
